Gene lists read by software from the paper's tables and supplementary files (Rummagene). Names were converted to human gene symbols, whatever the organism studied; row order is not kept.

Genes (1739): A1BG, ABCC9, ABR, ABTB1, ACADS, ACAN, ACOX3, ACSS3, ACTA1, ACTL6B, ACTN2, ACTR3C, ADAM33, ADAM8, ADAMTS1, ADAMTS10, ADAMTS16, ADAMTS18, ADAMTS2, ADAMTS5, ADAMTS8, ADAMTSL3, ADAR, ADARB2, ADCY1, ADCY2, ADCY4, ADCY6, ADCY8, ADCYAP1, ADCYAP1R1, ADD2, ADGRA1, ADGRA2, ADGRB1, ADHFE1, ADM5, ADRA1A, ADRA1B, ADRA2C, ADRB3, AGAP1, AGBL4, AGRN, AGTR1, AIFM3, AJAP1, AJM1, AJUBA, AKAP12, AKNA, AKR1B1, ALDH1A3, ALK, ALKAL1, ALPK3, ALPL, ALX3, ALX4, AMDHD2, AMER2, AMH, AMIGO3, AMOTL1, AMPH, ANGEL2, ANGPT2, ANK1, ANKRD13B, ANKRD18A, ANKRD30BL, ANKRD33B, ANKRD34B, ANKRD34C, ANKS1B, ANO5, ANO8, ANP32B, ANXA2, ANXA4, AP1G2, AP3B2, AP4M1, APC2, APCDD1L, APOBR, AQP10, AQP5, ARC, ARHGAP20, ARHGAP22, ARHGAP27, ARHGEF10, ARHGEF26, ARHGEF4, ARID3A, ARK2C, ARL5C, ARSG, ARSI, ASB18, ASCL1, ASCL4, ASIC2, ASIC4, ASPNAT, ASTN1, ASXL1, ATP10A, ATP11A, ATP1B1, ATP1B2, ATP6V0E2, ATP8A2, ATP8B2, AUTS2, AVP, AVPR1A, AXDND1, B3GAT1, B3GAT2, B3GNT7, B4GALNT1, BAALC, BABAM2, BAG6, BAHCC1, BANP, BARHL1, BARHL2, BARX1, BASP1, BCAT1, BCKDK, BCL7C, BDNF, BEND4, BEND5, BHLHE22, BHLHE23, BHMT2, BLOC1S2, BMAL1, BMP4, BMP7, BNC1, BNIP3, BOLL, BRD2, BRINP2, BRSK1, BRSK2, BSX, BTBD17, BTBD3, BTG4, BTNL9, C11orf87, C12orf56, C14orf39, C17orf107, C1QL1, C1QL2, C1QL3, C1QL4, C1QTNF12, C1QTNF4, C1orf105, C1orf94, C22orf39, C2CD4A, C6orf136, C9orf50, CA10, CA9, CABLES1, CABP7, CACNA1A, CACNA1B, CACNA1C, CACNA1D, CACNA1H, CACNA1I, CACNA2D1, CACNA2D3, CACNA2D4, CACNB1, CACNG3, CACNG8, CADM2, CADM3, CALCB, CALCR, CALHM2, CALML6, CALN1, CALY, CAMK2B, CAMTA1, CAND2, CAPG, CARMIL2, CASR, CBLN1, CBLN2, CBLN4, CBS, CCDC106, CCDC169, CCDC178, CCDC181, CCDC184, CCDC74A, CCDC8, CCDC90B, CCNA1, CCNI2, CD109, CD34, CD38, CD40, CD8A, CDH13, CDH2, CDH4, CDH8, CDK11B, CDK2AP1, CDK5R1, CDO1, CELF4, CELF6, CELSR3, CEMP1, CEP55, CERS4, CFAP100, CFAP184, CFAP46, CFAP61, CFL1, CHAT, CHD5, CHD8, CHFR, CHL1, CHLSN, CHMP4B, CHRM2, CHRNA3, CHRNA4, CHRNE, CHST1, CHST10, CHST11, CHST2, CHST8, CHTF8, CIDEA, CIMIP1, CIRBP, CLDN10, CLDN4, CLDN5, CLDN6, CLEC14A, CLEC4G, CLIC1, CLIC4, CLIC6, CLIP4, CLK1, CLN3, CLSTN2, CLVS2, CLXN, CMTM1, CMTM2, CNGA3, CNIH3, CNMD, CNNM1, CNPY1, CNR1, CNRIP1, CNTN1, CNTN4, CNTNAP2, CNTNAP5, COL11A2, COL12A1, COL14A1, COL18A1, COL1A1, COL20A1, COL23A1, COL24A1, COL25A1, COL26A1, COL2A1, COL4A1, COL4A2, COL5A1, COL6A5, COL9A1, COLEC12, COPS5, COX19, CPEB1, CPLX1, CPNE5, CPSF1, CPT1C, CPXM1, CPXM2, CR1, CR1L, CR2, CREB5, CRHBP, CRHR1, CRHR2, CRISPLD1, CRLF1, CRMP1, CRNKL1, CRTAC1, CSMD1, CSMD2, CSMD3, CSNK2B, CSPP1, CSRP1, CTBP1, CTNNA2, CTNND2, CTPS1, CUTA, CUX2, CXCL1, CXCL2, CYGB, CYP1B1, CYP26A1, CYP26C1, CYP2S1, CYP7B1, CYS1, CYTH2, DAAM2, DAB1, DAB2IP, DAPK3, DAXX, DBNDD2, DBX1, DBX2, DCAF4L2, DCC, DCHS2, DCLK1, DDAH2, DENND2D, DES, DEXI, DGKG, DGKI, DGKZ, DISC1, DISP3, DKK2, DKK3, DLK1, DLL3, DLX5, DLX6, DMGDH, DMRT1, DMRT3, DMRTA1, DMRTA2, DNAH11, DNAJC6, DNM3, DOCK1, DOK1, DOK5, DOK6, DPP10, DPP6, DPY19L2, DPYS, DPYSL4, DPYSL5, DRD4, DRD5, DSCAM, DTX1, DUSP5, DUSP6, DYDC1, DYDC2, DYNC1I1, DYNLT5, DYSF, EBF1, EBF2, EBF3, EBF4, ECEL1, ECRG4, EDARADD, EDIL3, EDNRA, EDNRB, EFCC1, EFEMP1, EFHD1, EFS, EGFLAM, EGFR, EGLN2, EGR3, EGR4, EHD3, EID3, EIF4E1B, EIF4EBP2, ELAVL4, ELFN1, ELMO1, ELOVL2, ELOVL4, EMB, EMILIN3, EML1, EMX1, EMX2, EN1, EN2, ENC1, EOMES, EPB41L3, EPHA10, EPHA4, EPHA5, EPHA6, EPHB1, EPHB3, EPHB4, EPHB6, EPHX3, EPO, EPS8L1, ERBB4, ESR1, ESRRA, ESRRG, ETS1, EVC, EVC2, EVX1, EXOC3L2, EYA4, F11R, F7, FABP5, FADS2, FAM110A, FAM110B, FAM131B, FAM135B, FAM162B, FAM163A, FAM181B, FAM184B, FAM20C, FAM43B, FANK1, FARSA, FAT1, FAT4, FBLIM1, FBLL1, FBLN2, FBN1, FBN2, FBRSL1, FBXL7, FBXL8, FBXO39, FBXW9, FERMT3, FEZF2, FGF12, FGF14, FGF3, FGF4, FGF5, FGF8, FHL2, FIGLA, FIGN, FKBP7, FLI1, FLOT1, FLRT2, FLT4, FNDC1, FOXB1, FOXB2, FOXC2, FOXD4L1, FOXE1, FOXF1, FOXF2, FOXG1, FOXI2, FOXI3, FOXL1, FOXL2NB, FREM2, FREM3, FRMD4A, FSCN1, FSTL1, FUS, FUT9, FXYD6, FZD1, FZD10, FZD2, FZD8, GABBR1, GABBR2, GABRA5, GABRB3, GABRG3, GAD1, GAD2, GAL3ST3, GALNT13, GALNT14, GALNT17, GALNT2, GALNT9, GALNTL6, GALR1, GALR2, GAMT, GAREM2, GAS1, GAS7, GATA2, GATA3, GATA4, GATA5, GBGT1, GCM2, GCOM1, GDF1, GDF6, GDF7, GDNF, GFAP, GFI1, GFRA1, GFRA2, GGN, GHSR, GIPR, GJA3, GJD2, GLB1L3, GLDC, GLI3, GLRB, GLT1D1, GML, GMPPA, GNA12, GNAL, GNAO1, GNAS, GNAZ, GNB2, GNRH2, GPANK1, GPC2, GPC6, GPER1, GPM6A, GPNMB, GPR139, GPR158, GPR25, GPR26, GPR4, GPR75, GPR83, GPR88, GPRC5B, GPRC5C, GPSM3, GPT2, GREB1, GREB1L, GRIA2, GRIA4, GRID1, GRID2, GRID2IP, GRIK1, GRIK2, GRIK3, GRIN2A, GRIN2C, GRIN2D, GRIN3B, GRK3, GRM1, GRM2, GRM5, GRM6, GRM7, GRP, GRWD1, GSC, GSC2, GSDME, GSG1L, GSTM1, GSTM2, GSTM4, GSTP1, GSX1, GSX2, GUCY1A1, GUCY1B1, GUCY2D, GYPC, H2BC18, H3C13, H4C16, HAND2, HAPLN4, HAS1, HAS2, HBM, HCK, HCN1, HCN2, HCN4, HCRTR2, HEBP1, HECW1, HELT, HENMT1, HFE, HHIP, HHIPL1, HIC1, HK2, HLA-C, HLA-DOA, HLA-DQB2, HLA-E, HLA-F, HLA-G, HLTF, HLX, HMGCLL1, HMX2, HOXA2, HOXA3, HOXA4, HOXA5, HOXA6, HOXC10, HOXC13, HOXC9, HOXD10, HOXD12, HPGD, HPSE2, HRH2, HRH3, HS3ST2, HS3ST3A1, HS3ST3B1, HS3ST4, HS6ST1, HSD17B8, HSF4, HSPA2, HTR1A, HTR1E, HTR7, ICAM4, IFT140, IGF2, IGFBP3, IGLON5, IGSF21, IGSF9B, IHH, IKZF1, IL17REL, INA, INAVA, INHBA, INHBB, INPP1, INPP5D, INS-IGF2, INSC, INSRR, INSYN2A, IPO7, IQCN, IQSEC1, IRF4, IRS2, IRX1, IRX2, IRX3, IRX4, IRX5, IRX6, ISL1, ISLR2, ITGA2B, ITGA4, ITGA8, ITGAM, ITGB1, ITGB4, ITM2C, ITPKB, IZUMO1, JAKMIP1, JAKMIP3, JAM2, JAM3, JHY, JPH3, JPH4, JSRP1, KAZALD1, KCNA1, KCNA3, KCNA4, KCNA5, KCNA6, KCNAB1, KCNB2, KCND2, KCNH5, KCNIP1, KCNIP4, KCNJ12, KCNJ3, KCNK10, KCNK12, KCNK16, KCNK17, KCNK9, KCNQ2, KCNQ4, KCNQ5, KCNS3, KCNT2, KCP, KCTD1, KCTD8, KDM2B, KHDRBS2, KIAA1217, KIAA1671, KIF19, KLF6, KLHDC7B, KLHDC8A, KLHL40, KLK8, KLK9, KMT5B, KPRP, KRABD3, KRABD5, KRT7, KY, LAMA1, LAMP1, LAYN, LBH, LBX1, LBX2, LCN10, LDB1, LDLRAD2, LEFTY1, LEPR, LHCGR, LHFPL3, LHX1, LHX2, LHX3, LHX4, LHX5, LHX6, LHX8, LHX9, LIFR, LIMD2, LIME1, LINGO3, LMO1, LMO2, LMX1A, LMX1B, LOC728392, LOC728743, LONRF2, LOXL2, LOXL3, LPXN, LRAT, LRATD2, LRFN1, LRFN5, LRMDA, LRP1B, LRRC3B, LRRC4, LRRC45, LRRC4B, LRRC61, LRRFIP1, LRRN4, LRRTM1, LTBP2, LTBP4, LUZP2, LVRN, LY6G5C, LY6H, LY6K, LYPD1, MAB21L1, MACROD1, MACROH2A1, MAEL, MAFA, MAFB, MAGI2, MAL, MAL2, MAP3K6, MAPT, MATK, MBP, MC3R, MCF2L2, MCHR2, MCM7, MCPH1, MCRIP1, MDFI, MDGA2, MED12L, MEF2D, MEGF10, MEGF11, MEGF8, MEI1, MEIOC, MEPCE, MEST, METTL24, MEX3B, MFN2, MGARP, MGAT5B, MIA2, MIB2, MICALL2, MICU3, MINAR1, MINDY1, MKS1, MKX, MLNR, MMD2, MME, MMEL1, MMP16, MMP23B, MMP9, MN1, MNX1, MORN1, MOS, MOXD1, MPPED1, MPPED2, MRC2, MRGPRG, MROH6, MRPL15, MSC, MSH5, MST1, MSX1, MT2A, MTMR7, MTNR1B, MUC6, MYBPC3, MYF6, MYG1, MYO3A, MYO9A, MYOD1, NALCN, NALF1, NARF, NAT16, NAV1, NBEA, NCAM1, NCAM2, NCAN, NCOA4, NDRG2, NDRG4, NECAB1, NEDD4L, NEFL, NEFM, NELL1, NETO1, NEUROD2, NEUROG1, NEUROG3, NFATC1, NFKBIA, NFRKB, NGB, NGF, NGFR, NHLRC4, NHSL3, NID2, NINL, NIPAL4, NKAIN4, NKPD1, NKX1-2, NKX2-1, NKX2-2, NKX2-3, NKX2-4, NKX2-5, NKX2-6, NKX2-8, NKX3-2, NKX6-1, NKX6-2, NLGN1, NLRP6, NMBR, NMNAT2, NOLC1, NOS1, NOTCH1, NOTCH4, NOVA1, NOX4, NPAS4, NPBWR1, NPPC, NPR3, NPTX2, NPY, NPY2R, NR2E1, NR2F1, NR2F2, NR5A1, NR5A2, NRCAM, NRG1, NRG2, NRG3, NRIP3, NRM, NRN1, NRP2, NRXN1, NSG1, NT5C, NTM, NTN1, NTNG2, NTRK1, NTRK3, NTSR1, NUP58, NXPH1, NXPH2, OBSCN, OCA2, ODC1, OLFM2, OLIG1, OLIG2, OLIG3, ONECUT1, ONECUT2, OPCML, OPLAH, OPRK1, OPRM1, OR2B11, OR2C3, OR4D1, OSBPL5, OSMR, OSR1, OSR2, OTOP3, OTP, OTX1, OTX2, P2RX2, P4HTM, PAK5, PAPLN, PAQR7, PAQR9, PARD6B, PARP10, PAX1, PAX3, PAX5, PAX6, PAX7, PAX9, PCDH10, PCDH17, PCDH7, PCDH8, PCDHA1, PCDHA10, PCDHA11, PCDHA12, PCDHA13, PCDHA2, PCDHA3, PCDHA4, PCDHA5, PCDHA6, PCDHA7, PCDHA8, PCDHA9, PCDHAC1, PCDHB15, PCDHGA1, PCDHGA10, PCDHGA11, PCDHGA12, PCDHGA2, PCDHGA3, PCDHGA4, PCDHGA5, PCDHGA6, PCDHGA7, PCDHGA8, PCDHGA9, PCDHGB1, PCDHGB2, PCDHGB3, PCDHGB4, PCDHGB5, PCDHGB6, PCDHGB7, PCDHGC3, PCDHGC4, PCSK2, PDCD1, PDE1C, PDE4B, PDE4C, PDE4D, PDE6B, PDE8B, PDGFA, PDGFB, PDGFD, PDGFRA, PDK1, PDK2, PDPN, PDX1, PDZD2, PDZRN3, PDZRN4, PEG10, PEG3, PENK, PEX5L, PFDN5, PGAM2, PGAP6, PGLYRP1, PGLYRP2, PHACTR3, PHF1, PHF21B, PHLDB1, PHOX2A, PHOX2B, PHPT1, PHYHIPL, PIF1, PIGC, PIK3CD, PIK3R5, PIP5K1A, PITX1, PITX2, PITX3, PKD1, PKD2L1, PKIA, PKLR, PKN1, PKNOX2, PKP3, PLCH2, PLD5, PLEC, PLEKHA3, PLEKHN1, PLPP4, PLPPR4, PLPPR5, PLVAP, PLXNA4, PLXNB2, PNMA2, PNMA8A, PNMA8B, PNPLA5, PODN, PODXL2, POLD3, POLRMT, POM121L12, POM121L2, POMC, POPDC1, POU3F1, POU3F2, POU3F3, POU4F1, POU4F2, POU4F3, PPFIA4, PPP1R10, PPP1R14A, PPP1R16B, PPP1R18, PPP1R27, PPP1R3C, PPP2R2B, PPP2R2C, PPP2R5C, PPT2, PRDM12, PRDM13, PRDM14, PRDM16, PRDM6, PRDM8, PREX1, PREX2, PRIMA1, PRKAR1B, PRKCB, PRKN, PRLHR, PRMT8, PROCA1, PROKR1, PROKR2, PRPF8, PRRC2A, PRRT1, PRRT4, PRTG, PRUNE1, PSD, PTF1A, PTGER1, PTGER3, PTGFR, PTGIS, PTGR3, PTH2R, PTPN5, PTPRM, PTPRN2, PTPRO, PTPRT, PTX3, PXDN, PYCARD, PYDC1, PYGO1, QRFPR, QTGAL, RAB11FIP4, RAB23, RAB34, RAB6B, RAC3, RADIL, RALBP1, RALYL, RAMP3, RAP1A, RARRES2, RASA3, RASAL3, RASGEF1C, RASGRF1, RASSF2, RAX, RBFOX1, RBFOX3, RBKS, RBL2, RBM24, RBM38, REC114, RELN, RERG, RFFL, RFX4, RFX8, RGL3, RGMA, RGS20, RGS7BP, RHBDF1, RHOT2, RIC3, RILP, RIMBP2, RIMS1, RIMS2, RIMS4, RIPPLY2, RIPPLY3, RNF122, RNF123, RNF144A, RNF150, RNF175, RNF207, RNF220, RNF32, RNH1, ROBO1, RORA, RPL13, RPL3, RPL39L, RPRM, RPTOR, RSPH14, RSPO1, RSPO2, RSPO3, RSPO4, RTKN, RUMY1, RUMY2, RUMY4, RUNX3, RXFP3, RXRB, RYR1, RYR2, RYR3, S1PR1, S1PR5, SACK1B, SACK1C, SACK1H, SALL1, SALL3, SARM1, SATB2, SAXO2, SCARF2, SCGB3A1, SCN5A, SCOC, SCRN2, SCRT2, SCTR, SCUBE1, SDC2, SDK1, SEC14L1, SEC14L5, SELENOV, SEMA5B, SEMA6B, SENP8, SERTM1, SFMBT2, SFN, SFRP1, SFRP2, SFRP5, SFT2D3, SGCE, SGCZ, SH2B2, SH2D2A, SH3GL3, SHANK1, SHANK3, SHE, SHH, SHISA2, SHISA7, SHISA9, SHISAL2A, SHISAL2B, SHOX2, SIGIRR, SIM1, SIM2, SIRAL2, SIX3, SIX6, SKI, SKOR1, SLC12A5, SLC12A7, SLC12A9, SLC13A3, SLC13A5, SLC16A1, SLC16A12, SLC16A6, SLC16A8, SLC18A3, SLC1A7, SLC24A4, SLC25A21, SLC25A3, SLC26A4, SLC29A4, SLC2A4RG, SLC30A10, SLC32A1, SLC35B3, SLC35C1, SLC35D3, SLC35F1, SLC35F3, SLC40A1, SLC4A11, SLC67A1, SLC6A1, SLC6A11, SLC6A15, SLC6A17, SLC6A2, SLC6A3, SLC6A5, SLC6A7, SLC7A14, SLC7A5, SLC8A1, SLC8A3, SLC9B2, SLCO4C1, SLFN11, SLFN12L, SLFNL1, SLIT2, SLIT3, SLITRK1, SLITRK5, SMAD6, SMAD7, SMIM43, SNAP91, SNCB, SND1, SNTG1, SNTG2, SNX32, SNX8, SOCS3, SOCS5, SORBS3, SORCS1, SORCS2, SORCS3, SOST, SOWAHC, SOX1, SOX11, SOX14, SOX17, SOX18, SOX2, SOX21, SOX5, SOX7, SOX8, SP8, SPAG6, SPART, SPEG, SPI1, SPOCK1, SPOCK2, SPOCK3, SPON2, SPRED3, SPSB4, SPTBN4, SPX, SQLE, SQSTM1, SRD5A2, SRP68, SSBP3, SSBP4, SSH3, SSTR4, ST6GALNAC5, ST8SIA1, ST8SIA2, ST8SIA4, ST8SIA5, STAC2, STAG3, STARD3, STEAP2, STK24, STK32B, STK38L, STOM, STOX2, SUB1, SUN1, SUPT16H, SUSD5, SYCN, SYCP2L, SYN2, SYN3, SYNDIG1, SYNDIG1L, SYNE1, SYNGR3, SYT10, SYT14, SYT15, SYT2, SYT3, SYT6, SYT7, SYT9, TADA2B, TAFA1, TAFA2, TAFA4, TAFA5, TAL1, TAMALIN, TAPBP, TBCA, TBCD, TBR1, TBX1, TBX15, TBX18, TBX20, TBX21, TBX5, TBXT, TCAP, TCERG1L, TCF15, TCF21, TCF7, TCL1A, TDRD10, TDRP, TECTA, TEKTL1, TENM4, TET1, TFAP2A, TFAP2B, TFAP2C, TFAP2D, TFAP2E, TFPI2, TGFB1I1, TGIF1, THBD, THBS4, THTPA, THY1, TIAM1, TIAM2, TIMP2, TIPE3, TLL1, TLX1, TLX2, TLX3, TM6SF1, TMC2, TMEFF2, TMEM108, TMEM121, TMEM130, TMEM131, TMEM132C, TMEM132D, TMEM132E, TMEM145, TMEM163, TMEM196, TMEM204, TMEM233, TMEM240, TMEM25, TMEM259, TMEM51, TMEM74, TMTC1, TNFAIP8, TNFRSF8, TNFSF11, TNRC18, TNXB, TOMM20L, TOR4A, TOX2, TP73, TRAF6, TRAPPC9, TRH, TRHDE, TRIM3, TRIM54, TRIM67, TRIM71, TRIM72, TRIM9, TRIP6, TRMU, TRPA1, TRPC4, TRPC4AP, TRPC6, TRPM2, TRPS1, TSC2, TSHZ3, TSLP, TSNARE1, TSPAN11, TSPYL5, TSTD1, TTLL1, TTYH1, TUB, TUBA8, TUBB, TUFT1, TUSC3, TWIST1, TWIST2, TXNRD1, UBE2L6, UBE2QL1, UCN, ULBP1, ULK1, UNC5C, UNC5D, UNC80, UNCX, USH1C, USP44, UTF1, UTP4, VARS2, VAT1L, VAV3, VAX1, VAX2, VCAN, VEGFC, VEPH1, VIPR2, VPS35L, VPS37B, VSTM2A, VSTM2B, VSTM4, VSX1, VSX2, VTN, VWA2, VWC2, WDR1, WDR17, WDR59, WDR6, WDR86, WDR90, WFDC1, WIF1, WIPI2, WNT16, WNT2, WNT3, WNT6, WNT7B, WNT9B, WRAP73, WSB1, WT1, WTIP, WWTR1, YBX2, YPEL3, YPEL4, YWHAH, ZBTB12, ZBTB16, ZBTB22, ZC3H4, ZCCHC14, ZEB2, ZFHX4, ZFP41, ZFP64, ZFP82, ZFP91, ZFR2, ZFYVE21, ZIC1, ZIC4, ZIC5, ZIK1, ZIM2, ZKSCAN7, ZMAT4, ZMYND11, ZNF132, ZNF135, ZNF148, ZNF177, ZNF208, ZNF219, ZNF229, ZNF232, ZNF256, ZNF280B, ZNF304, ZNF331, ZNF334, ZNF354A, ZNF365, ZNF382, ZNF385B, ZNF415, ZNF418, ZNF43, ZNF454, ZNF467, ZNF469, ZNF471, ZNF492, ZNF512B, ZNF518A, ZNF518B, ZNF521, ZNF528, ZNF529, ZNF536, ZNF540, ZNF549, ZNF568, ZNF569, ZNF570, ZNF578, ZNF582, ZNF610, ZNF625, ZNF629, ZNF648, ZNF660, ZNF667, ZNF671, ZNF692, ZNF710, ZNF718, ZNF75A, ZNF761, ZNF793, ZNF804A, ZNF804B, ZNF813, ZNF829, ZNF831, ZNF880, ZNRF3, ZSCAN1, ZSCAN18, ZSWIM2, ZYG11A
Column: oncotarget-08-12820-s003.xlsx-DM_genes_network_analysis-N1xCRC
Caption: were reconstructed importing the gene lists into Ingenuity Pathway Analysis (IPA, Qiagen v.1-04 [58], (**Supplementary File 2**)

Genes (23): CDK12, DLL1, FGFR4, GFPT2, HAUS5, HOXC6, MATN1, PARP12, PGS1, PTRH2, RBSN, S100A11, SERF2, SH3PXD2B, SLC9D1, SYCP1, TMEM52, TRIM39, TYW1B, VMP1, ZBTB9, ZDHHC20, ZFPM1
Column: oncotarget-08-12820-s003.xlsx-Exclusive_DM_genes-N1_x_N2
Caption: were reconstructed importing the gene lists into Ingenuity Pathway Analysis (IPA, Qiagen v.1-04 [58], (**Supplementary File 2**)

Genes (888): A4GALT, AARD, AARS2, ABCA3, ABCF1, ABHD15, ACSF3, ACTL9, ACTRT2, ADAMTS13, ADAMTS17, ADAMTS20, ADAMTS7, ADAMTSL4, ADAP1, ADCY9, ADGRD1, ADORA2A, ADSS1, AFMID, AGFG1, AGRP, AHCYL1, AHRR, AIRE, AK5, AKAP8L, AKR7A3, ALDH3B2, ALDH7A1, ALOXE3, ALPI, ALPP, ALX1, AMZ1, ANKRD11, ANKRD24, ANO7, ANXA3, AP3D1, APBA2, APBB1IP, APBB2, APC, APLP1, APOA1, APOA4, APOA5, APRT, ARHGEF16, ARHGEF25, ARL10, ARL6IP5, ARNT, ASB4, ASPSCR1, ATCAY, ATF6B, ATG16L1, ATG5, ATG9B, ATP4B, ATP6V0D1, ATRAID, AXIN2, B3GLCT, BAIAP2, BAX, BBLN, BCAN, BCAR1, BCCIP, BCL11A, BCL3, BCL6, BIRC7, BLCAP, BMF, BRD9, BRDT, BSCL2, BTBD2, C10orf53, C10orf71, C12orf57, C18orf32, C1QC, C1QTNF1, C1QTNF5, C1QTNF9B, C2orf81, C3, C6orf52, CA5A, CACNA1E, CACNA1G, CACNG7, CAD, CALHM1, CALML5, CANT1, CARD14, CARNS1, CARTPT, CATSPERT, CBFA2T3, CBR4, CBY2, CBY3, CCDC13, CCDC154, CCDC28B, CCDC40, CCDC42, CCDC81, CCDC88B, CCK, CCKBR, CCP110, CCT4, CD14, CD160, CD1D, CD4, CD46, CD7, CD81, CDCA3, CDCA5, CDH15, CDH24, CDK2AP2, CDK5R2, CDKN2C, CELF1, CEND1, CEP20, CFAP43, CFAP74, CFAP90, CGB7, CHADL, CHGA, CHKB, CHMP4C, CHODL, CHPF, CHRD, CHRM4, CHST12, CHST15, CILP2, CKLF, CLDN7, CLEC11A, CLP1, CNP, CNTN2, CNTN5, COASY, COL19A1, COL6A2, COL7A1, COL9A2, COMMD5, COPS9, COX6A2, COX8C, CPLX2, CPT1B, CPZ, CRELD1, CRH, CRIP2, CRIPTO, CRTC1, CRYAA, CRYGD, CRYGN, CSGALNACT1, CST6, CTF1, CTIF, CTNNBIP1, CYB561, CYP11A1, CYP2D6, CYP2E1, CYP8B1, DAP3, DCTN2, DDI1, DDRGK1, DDX21, DDX25, DDX4, DEFB124, DENND1B, DERA, DERL1, DGKA, DGKQ, DHCR24, DHH, DHX58, DIP2C, DIRAS3, DLEU7, DLG4, DLGAP2, DLX3, DMRTB1, DMRTC2, DNA2, DNAH17, DNAI1, DNAI4, DNAJB1, DNAJB2, DOCK2, DOHH, DOK3, DPPA5, DRAXIN, DRD1, DUSP14, DUSP26, DXO, DYNLRB1, E2F6, ECE2, EEF1A2, EFCAB10, EGFL7, EHMT2, EIF2AK4, EIF2B1, EIF3F, EIF3G, EIF4E2, EIPR1, ELK3, ELOA2, EML2, ENPP7, EP400, EPHA7, EPHA8, ERBB2, ERC2, ESPN, ESPNL, ESRRB, ESS2, ETNK1, EVI5L, EVL, EVX2, EXOC1, F10, FAAP20, FAM170B, FAM193B, FAM20B, FAM219A, FAM43A, FAM53A, FAM90A1, FASTKD4, FASTKD5, FBXL15, FBXO21, FBXO24, FCHO1, FCMR, FCRLB, FERD3L, FFAR1, FGF21, FGF6, FHIT, FIMP1, FKBP2, FKBPL, FLNC, FLT1, FLT3, FMN2, FNDC11, FOXD3, FOXH1, FOXI1, FOXR1, FOXS1, FSCN2, FSD1, FSTL4, FURIN, FUT1, FUT3, G6PC3, GAA, GAB1, GAB4, GABRD, GAK, GALE, GALNS, GALNT18, GARIN5B, GASK1A, GCDH, GCSH, GDE1, GFRA4, GGTLC1, GGTLC2, GIPC2, GJD3, GLI2, GLIS2, GLRA1, GLRA3, GMCL2, GNG13, GNG3, GOLGA8B, GON4L, GPATCH2L, GPC1, GPR12, GPR149, GPR162, GPR45, GPX7, GRAMD2B, GRAMD4, GRHL3, GRIK5, GRIN3A, GRM4, GSE1, GSTO2, GTF2H3, GZMM, H3-4, H3C6, HAPLN3, HBZ, HCRT, HDAC11, HDAC3, HDGFL3, HEPACAM, HEPN1, HERC6, HEY2, HGFAC, HK3, HLA-A, HLA-B, HLA-DPB1, HLA-DQB1, HOMER1, HOXA7, HOXB6, HOXB7, HOXB8, HOXC11, HOXC12, HPCA, HSBP1, HSD17B4, HSPA12B, HTR1B, HTR5A, HYDIN, IFNL3, IFT52, IGF2R, IGFBP1, IGFBP2, IGFN1, IHO1, IL12B, IMMT, ING5, INS, INSL3, IQCC, IQCE, IQUB, IRAK3, IRF5, IRGC, ISG20L2, ITGBL1, JTB, KATNAL2, KCNA2, KCNAB2, KCNB1, KCNC1, KCNC2, KCNF1, KCNG1, KCNH1, KCNK2, KCNK3, KCNK7, KCNN3, KCNS2, KCNT1, KCTD11, KCTD17, KDR, KHDC1, KIF16B, KIF1A, KIF3A, KIF5A, KIF7, KIRREL2, KIZ, KLHL1, KLHL30, KLHL36, KLK10, KNDC1, KPNA1, KRT18, KRT27, KRT28, L1TD1, L3MBTL1, LAMP5, LAMTOR5, LARP4, LCN8, LDHA, LDLR, LFNG, LIF, LIN28A, LMF1, LMTK1, LMTK3, LRBA, LRCH1, LRFN4, LRP5, LRR1, LRRC2, LRRC7, LRRC71, LRRCC1, LRRN2, LSM12, LSP1, LTB, LTBP3, LTN1, LUC7L3, LY6G6C, LYN, LYPD4, MAB21L2, MAD1L1, MAD2L2, MAG, MAMSTR, MAP1B, MAP9, MAPK15, MAST1, MCAM, MCC, MCEMP1, MCF2L, MED9, MEFV, MEGF6, MEIS2, MEIS3, MEN1, METTL25B, MFAP1, MFAP2, MFRP, MGAT3, MIA, MIER1, MINDY4, MIPEP, MLLT6, MMP17, MMP21, MORF4L1, MOSPD3, MRPL4, MRPS30, MSANTD1, MST1R, MTARC1, MTFMT, MTUS2, MUCL3, MYH10, MYH7, MYL7, MYO19, MYOZ3, MYT1, MZF1, NACC1, NANOS2, NCOR2, NDUFAF1, NECAP2, NEDD1, NEFH, NEK2, NEK3, NEK7, NELL2, NEU4, NHLH1, NHLRC1, NHP2, NIBAN1, NIFK, NIPSNAP1, NKAPL, NLRC3, NLRP4, NMB, NME1-NME2, NME2, NMRK2, NNAT, NODAL, NOL4, NOXO1, NPR1, NPTX1, NR1D1, NR2C2AP, NR2E3, NR3C1, NRBF2, NRTN, NSFL1C, NT5C1A, NUDT14, NXN, NXNL1, NYAP2, OBSL1, OCEL1, ODAD1, ODAD2, ODAD4, OLFML2B, ONECUT3, OPRD1, OTOP2, P2RX5, P4HB, PABPC4, PABPN1L, PAFAH1B1, PAK1IP1, PALM, PAMR1, PAPOLB, PAQR8, PARD6G, PARP4, PAX2, PAXBP1, PC, PCDH9, PCDHB4, PCDHGC5, PCGF3, PCNX3, PCOLCE, PDE11A, PDE4A, PDE6G, PDLIM2, PDLIM4, PDRG1, PECR, PER2, PERM1, PFDN6, PFKFB2, PGAP3, PHACTR1, PHAX, PHF14, PICK1, PIEZO2, PIGW, PITPNM1, PIWIL3, PKP1, PLAAT5, PLAC9, PLCB1, PLEKHA4, PLEKHG3, PLEKHG5, PLEKHH3, PLPP2, PLPPR3, PNKD, PNMA1, PNMT, POLR2L, PPFIA2, PPFIBP2, PPM1A, PPP1CC, PPP2CB, PRELID3B, PRF1, PRKCA, PRKCZ, PRPF3, PRR16, PRR21, PRR35, PRSS27, PRSS50, PRTN3, PSMB8, PTBP1, PTCHD3, PTK2B, PTK6, PTPN6, PTPRF, PTPRN, PTPRS, PTX4, PUS3, PYM1, PYROXD1, RAB37, RAB40B, RAB40C, RAD18, RASAL1, RASGEF1A, RASGRP2, RASL10A, RAX2, RB1, RBM17, RBM46, RBM5, RBP3, RBP7, RBPMS2, RECQL5, REEP6, RELA, RELL2, RESP18, RETN, RFC4, RFLNA, RFLNB, RFTN1, RGL2, RIMS3, RLF, RP1L1, RPAP1, RPH3AL, RPL17, RPS15, RPS18, RPS2, RPS6KL1, RRP12, RTP1, RTP2, RWDD2B, S1PR4, SACM1L, SAMD11, SCAND3, SCN4A, SCUBE3, SDHAF4, SEC13, SEC23B, SERTAD4, SGPP2, SH3BP5, SHISA3, SINHCAF, SIRT6, SLC22A16, SLC22A17, SLC25A20, SLC25A33, SLC27A6, SLC2A5, SLC37A4, SLC38A3, SLC41A3, SLC43A2, SLC45A1, SLC49A3, SLC5A7, SLC68A1, SLC6A18, SLC6A19, SLC9A3, SLFN13, SLIT1, SLURP1, SMAD2, SMIM11, SMPDL3A, SMYD3, SMYD5, SNAP25, SNRPC, SORL1, SPATA13, SPATA21, SPEM1, SPHK1, SPHKAP, SPO11, SREBF1, SRPK2, SRRM4, SRRT, SST, SSTR2, ST8SIA3, STAC, STAU2, STK32C, STMN2, SVEP1, SYNGR1, SYT11, SYT16, TACR3, TARS3, TAS1R3, TASOR, TBC1D5, TBL3, TCEA2, TCP11, TEKT2, TENT4A, TEX264, TEX29, TF, TH, THBS2, THRA, TIGD1, TK1, TK2, TKTL2, TMBIM1, TMC6, TMC8, TMEM121B, TMEM125, TMEM151B, TMEM169, TMEM175, TMEM179, TMEM215, TMEM216, TMEM242, TMEM63C, TMEM95, TMIGD2, TMOD3, TNFRSF18, TNFRSF19, TNFRSF25, TNFRSF4, TNNT3, TOR1AIP2, TP53I13, TPCN2, TPM4, TPO, TPSD1, TPSG1, TRABD, TRAPPC12, TRAPPC5, TRIL, TRIM17, TRIM26, TRIM27, TRIM42, TRIM61, TRPM5, TRPM6, TRPV3, TSPAN16, TSPAN4, TSSC4, TSSK2, TTBK1, TTC9B, TTLL8, TUBA4A, TUBA4B, TUBGCP2, TVP23A, TVP23B, UBE2H, UBOX5, UCHL1, UFSP1, UNC13A, UNC5A, UNC79, UNK, UPF2, UQCC4, UROS, USH1G, USP42, USP5, VAMP1, VAPA, VGF, VHL, VWA5B2, WARS2, WASF3, WBP2NL, WDR73, WDR76, WHR1, WHRN, WNT3A, WNT7A, WSCD2, YOD1, YY1AP1, ZAP70, ZBTB11, ZBTB32, ZBTB46, ZC3H14, ZC3H3, ZDBF2, ZDHHC14, ZDHHC22, ZFAND2B, ZFPL1, ZFYVE28, ZGPAT, ZKSCAN1, ZNF134, ZNF300, ZNF480, ZNF502, ZNF503, ZNF511, ZNF530, ZNF560, ZNF574, ZNF599, ZNF600, ZNF641, ZNF677, ZNF783, ZNF790, ZNF805
Column: oncotarget-08-12820-s003.xlsx-Exclusive_DM_genes-N1_x_ADE
Caption: were reconstructed importing the gene lists into Ingenuity Pathway Analysis (IPA, Qiagen v.1-04 [58], (**Supplementary File 2**)

Genes (660): ABCC9, ABTB1, ACADS, ACOX3, ACSS3, ACTN2, ADAMTS1, ADAMTS18, ADAR, ADCY2, ADCY4, ADCY6, ADM5, ADRA1B, AGAP1, AGRN, AIFM3, AJUBA, AKNA, ALKAL1, ALX3, AMDHD2, AMIGO3, ANKRD13B, ANKRD34B, ANKS1B, ANO5, ANO8, ANXA2, AP1G2, AP4M1, APOBR, ARHGAP27, ARHGEF26, ASB18, ASXL1, ATP11A, ATP6V0E2, AVPR1A, B3GAT2, B3GNT7, BABAM2, BAG6, BASP1, BCKDK, BHMT2, BLOC1S2, BMP4, BMP7, BRD2, BTBD3, BTNL9, C17orf107, C1QL4, C1QTNF12, C1orf105, C22orf39, C6orf136, C9orf50, CA9, CABLES1, CABP7, CACNA1B, CACNA1C, CACNA1D, CACNA1I, CACNA2D1, CACNA2D4, CACNB1, CALHM2, CALML6, CALY, CARMIL2, CCDC106, CCDC178, CCDC184, CCDC8, CCDC90B, CD109, CD38, CD8A, CDK11B, CDK2AP1, CDK5R1, CEMP1, CFAP184, CFL1, CHD8, CHFR, CHLSN, CHMP4B, CHRNA3, CHRNE, CHTF8, CIRBP, CLDN4, CLDN6, CLIC1, CLIC4, CLN3, CMTM1, CMTM2, CNR1, CNTN4, COL14A1, COL18A1, COL2A1, COL6A5, COLEC12, COPS5, COX19, CPEB1, CPT1C, CPXM1, CR2, CSMD2, CSNK2B, CSPP1, CSRP1, CTBP1, CTNNA2, CTPS1, CXCL1, CYGB, CYP2S1, CYTH2, DAAM2, DAB2IP, DAPK3, DAXX, DBNDD2, DCAF4L2, DCHS2, DCLK1, DES, DGKZ, DISC1, DISP3, DKK3, DLL3, DLX6, DMGDH, DMRTA1, DNAH11, DNAJC6, DNM3, DOK1, DRD4, DSCAM, DUSP6, DYNLT5, EBF4, ECEL1, EDARADD, EDIL3, EFCC1, EGFR, EGLN2, EGR4, EID3, EIF4E1B, EIF4EBP2, ELFN1, ELMO1, EML1, EMX1, EMX2, ENC1, EPB41L3, EPHA4, EPHA6, EPHB3, EPHB4, EPHX3, EPO, EPS8L1, ETS1, EVX1, EXOC3L2, F11R, FAM181B, FANK1, FARSA, FAT1, FBLIM1, FBLL1, FBXL8, FBXW9, FERMT3, FHL2, FLOT1, FOXB1, FOXB2, FOXD4L1, FOXF2, FOXL2NB, FSCN1, FSTL1, FUS, FUT9, FZD1, GAD1, GAL3ST3, GALNT13, GALNT2, GAMT, GAREM2, GAS1, GATA2, GBGT1, GDF7, GFI1, GJA3, GLDC, GLT1D1, GMPPA, GNB2, GNRH2, GPANK1, GPC2, GPER1, GPNMB, GPR139, GPRC5C, GSC, GSDME, GSTP1, GSX2, H2BC18, H3C13, H4C16, HAS2, HCN2, HENMT1, HHIP, HK2, HLA-F, HLA-G, HLTF, HOXA3, HOXA4, HOXA5, HOXA6, HOXD10, HOXD12, HPGD, HS3ST3B1, HS6ST1, HSF4, ICAM4, IGSF21, IHH, IL17REL, INAVA, INHBA, INHBB, INPP1, INPP5D, IQCN, IRX3, ISL1, ITGAM, ITGB1, ITGB4, ITM2C, ITPKB, IZUMO1, JAKMIP1, JHY, JPH4, KCND2, KCNJ12, KCNJ3, KCNK10, KCNK16, KCNK17, KCNQ4, KCNS3, KCTD1, KHDRBS2, KIF19, KLF6, KLHDC7B, KLHDC8A, KLHL40, KLK8, KLK9, KMT5B, KRABD3, KY, LAMP1, LBH, LBX2, LDB1, LEFTY1, LEPR, LHCGR, LHFPL3, LHX1, LHX4, LHX6, LINGO3, LMO2, LMX1A, LOC728743, LOXL2, LOXL3, LPXN, LRATD2, LRMDA, LRP1B, LRRC45, LRRC4B, LRRFIP1, LRRN4, LRRTM1, LTBP4, LY6K, LYPD1, MAB21L1, MACROD1, MAFA, MAL2, MAP3K6, MATK, MBP, MC3R, MCM7, MED12L, MEF2D, MEGF8, MEIOC, MEPCE, METTL24, MEX3B, MFN2, MIA2, MICALL2, MINDY1, MKS1, MME, MMP23B, MN1, MNX1, MOXD1, MROH6, MRPL15, MSH5, MST1, MT2A, MTNR1B, MYG1, MYO3A, NAT16, NAV1, NBEA, NCOA4, NDRG2, NEDD4L, NEFL, NEUROG1, NFKBIA, NFRKB, NGFR, NHLRC4, NHSL3, NID2, NINL, NIPAL4, NKPD1, NKX1-2, NKX6-2, NLGN1, NLRP6, NOLC1, NOTCH1, NOVA1, NPPC, NPTX2, NR2F1, NR2F2, NR5A1, NRCAM, NRIP3, NRM, NRN1, NRP2, NT5C, NTN1, NTSR1, ODC1, OR2B11, OSBPL5, OSR1, OTOP3, P2RX2, P4HTM, PAK5, PAPLN, PAQR7, PARP10, PCDHAC1, PDE4B, PDE4C, PDGFA, PDGFB, PDZD2, PDZRN3, PFDN5, PGLYRP1, PGLYRP2, PHYHIPL, PIF1, PIGC, PITX2, PKD1, PKD2L1, PKIA, PKLR, PKN1, PKNOX2, PLPPR4, PLVAP, PLXNA4, PNMA2, PODXL2, POLRMT, POM121L12, POM121L2, POPDC1, POU4F1, PPFIA4, PPP1R10, PPP1R18, PPP1R3C, PPP2R5C, PPT2, PRDM6, PREX1, PRKN, PRPF8, PRRC2A, PRRT4, PRUNE1, PTGER1, PTPRO, RAB11FIP4, RAB6B, RAC3, RALBP1, RAP1A, RARRES2, RASAL3, RBFOX1, RBKS, RBL2, RBM24, RBM38, RELN, RFFL, RFX8, RGL3, RHBDF1, RHOT2, RIC3, RILP, RIMBP2, RIMS1, RNF122, RNF123, RNF144A, RNF150, RNF207, RPL13, RPRM, RSPO1, RUMY1, RUMY2, RUMY4, RUNX3, S1PR1, S1PR5, SACK1B, SACK1H, SARM1, SCGB3A1, SCN5A, SCOC, SCRN2, SCUBE1, SEC14L1, SEC14L5, SFN, SFRP5, SFT2D3, SH2D2A, SH3GL3, SHE, SHH, SHISA7, SHISA9, SHISAL2A, SHOX2, SKI, SLC16A1, SLC16A12, SLC25A21, SLC25A3, SLC26A4, SLC2A4RG, SLC35B3, SLC35C1, SLC40A1, SLC4A11, SLC6A7, SLC7A5, SLC9B2, SLCO4C1, SLFN11, SLFNL1, SMAD7, SNCB, SNX8, SOCS5, SORBS3, SOWAHC, SOX1, SOX2, SOX7, SOX8, SP8, SPOCK3, SPRED3, SPX, SQLE, SQSTM1, SRP68, SSBP4, SSH3, ST8SIA1, ST8SIA2, STAG3, STARD3, STEAP2, STK38L, STOM, SUB1, SUN1, SUPT16H, SYCN, SYN2, SYNGR3, SYT10, SYT14, TADA2B, TAL1, TAMALIN, TCL1A, TDRD10, TDRP, TECTA, TET1, TFAP2C, TFAP2E, TGFB1I1, TGIF1, THTPA, TIAM1, TIAM2, TIPE3, TLX3, TMC2, TMEM121, TMEM131, TMEM132C, TMEM145, TMEM163, TMEM25, TMEM259, TMEM51, TMEM74, TNRC18, TOMM20L, TOR4A, TRAF6, TRAPPC9, TRIM3, TRIM54, TRMU, TRPC4AP, TRPM2, TRPS1, TSLP, TSPAN11, TTLL1, TUBA8, TUBB, TXNRD1, UBE2L6, UCN, ULK1, USH1C, UTF1, UTP4, VARS2, VPS35L, VPS37B, VTN, VWA2, WDR1, WDR6, WDR90, WFDC1, WIPI2, WNT16, WNT6, WNT7B, WNT9B, WWTR1, YBX2, YPEL3, YPEL4, YWHAH, ZBTB12, ZBTB16, ZEB2, ZFP91, ZFYVE21, ZIC5, ZKSCAN7, ZMYND11, ZNF148, ZNF208, ZNF219, ZNF232, ZNF280B, ZNF334, ZNF354A, ZNF382, ZNF43, ZNF467, ZNF518A, ZNF518B, ZNF528, ZNF529, ZNF540, ZNF569, ZNF570, ZNF578, ZNF582, ZNF610, ZNF625, ZNF629, ZNF660, ZNF692, ZNF718, ZNF761, ZNF804B, ZNF831, ZNRF3
Column: oncotarget-08-12820-s003.xlsx-Exclusive_DM_genes-N1_x_CRC
Caption: were reconstructed importing the gene lists into Ingenuity Pathway Analysis (IPA, Qiagen v.1-04 [58], (**Supplementary File 2**)

Genes (111): ADAP1, ALPI, ARNT, ATG5, BCL11A, BCL3, BCL6, BMF, BRCA1, BTRC, BUB1B, CAD, CCT4, CD14, CD44, CDC25C, CDK1, CHEK1, CLDN2, CLDN7, CLU, CTNNBIP1, CYCS, DDIT3, DDX5, DIABLO, DYNLRB1, EED, EIF2B1, EPCAM, ERBB2, ERBB3, FANCD2, FGF18, FLT1, FOS, FURIN, FUT3, HBEGF, HDAC3, HDGFL3, HOXB6, HTRA2, IMMT, ING5, IRF5, ITGA2, ITGA9, JUN, KLF5, KPNA1, KRT19, KRT8, LEF1, LYZ, MAD2L2, MAP2K2, MEFV, MFAP1, MST1R, MYT1, NCOR2, NEK2, NOXO1, NR3C1, P4HB, PCGF3, PECR, PLCB1, PLD1, PLK2, PPFIBP2, PPM1A, PPP1CC, PRKCA, PRKCZ, PSMB8, PTK6, PTPN6, RAD18, RAD50, RASSF6, RB1, RCHY1, RFC4, RFTN1, RNF146, RUNX1, SERTAD4, SMAD2, SMYD3, SNRK, SOX9, STK11, TERT, TGFB1, TGM2, THRA, TK1, TNFRSF25, TNFSF10, TNKS, TSPAN4, TUBA4A, UPF2, VASP, VDAC2, VHL, VIM, WWOX, XIAP
Column: oncotarget-08-12820-s006.xlsx-Intersection_networks_genes-n1ade
Caption: and in particular a set of hubs common to the N1xADE and N1xCRC networks (**Supplementary File 5**)

Genes (127): ACADS, ACTN4, ANXA2, APOB, ASXL1, ATM, BAG6, BCL2, BNIP2, CA9, CBX3, CDH17, CDK5R1, CHFR, CLDN4, CNR1, CSNK2A1, CSNK2B, CTBP1, CTNND1, CXCL1, DAPK3, DAXX, DUSP6, EFEMP1, EGFR, ENC1, EPHA4, EPHB3, EPHB4, ETS1, EZH2, F11R, FASN, FBXW7, FSCN1, G6PD, GADD45A, GBF1, GNAS, GPER1, GSK3B, HDAC1, HDAC8, HENMT1, HHIP, HK2, HOXA3, HOXA5, HPGD, HSF2, ICAM1, IKBKB, ITPKB, JUP, KLF4, LAMP1, LDB1, LIN9, LPXN, MAGI1, MAL2, MAPK14, MFN2, MTOR, MUC2, MYD88, NAPA, NBN, NDRG1, NFKB1, NFKB2, NFKBIA, NOTCH1, NR2F2, NRCAM, NRN1, NUCLEOLIN, ODC1, PDE4B, PDGFA, PDGFB, PHF1, PIGC, PKD1, PKM, PODXL2, PPARG, PRPF8, PSMD10, PTGES, PTP4A3, PXN, RALB, RALBP1, RBL2, RBM38, RFFL, RICTOR, RUNX3, RXRG, SERPINE1, SFRP5, SLC25A3, SLC40A1, SLC7A5, SMAD6, SMAD7, SNAI2, SOD2, SOX2, SP1, SPARC, SQSTM1, SRSF1, STK38L, TCF4, TCF7L2, TGIF1, TIAM1, ULK1, UNG, WWTR1, XRCC5, YAP1, ZEB1, ZEB2
Column: oncotarget-08-12820-s006.xlsx-Intersection_networks_genes-n1crc
Caption: and in particular a set of hubs common to the N1xADE and N1xCRC networks (**Supplementary File 5**)

Genes (140): A4GALT, AKAP12, ALDH1A3, APC, ARHGEF4, AXIN1, AXIN2, BAX, BIRC5, BMP4, BNIP3, BRCA2, CASP3, CAV1, CBX1, CBX5, CCL2, CCND1, CCND2, CD24, CDH1, CDH2, CDK2, CDKN1A, CDKN1C, CDKN2C, CDX2, CHEK2, CLDN1, CTNNB1, CXCL2, CXCL8, CXCR4, CYP1B1, DDX17, DICER1, DNMT1, DUSP5, EFNB1, EHMT2, EP300, EPHB6, FABP5, FN1, FOXQ1, FZD10, GATA4, GATA5, GLI2, GLI3, GPT2, GRK3, HDAC2, HIF1A, HIPK2, HSPA9, HSPD1, ID1, IDH1, IDH2, IDH3A, IGF2, IGFBP3, IGFBP5, IL1B, IL6, ILF3, IPO7, ITGB1, ITGB4, KCNA1, KDM1A, KIAA1217, KLF6, KRAS, KRT18, KRT7, LASP1, LGALS3, LONP1, MACROH2A1, MAP2K1, MAPRE1, MCAM, MDM2, MLH1, MMP2, MMP9, MYC, NEDD9, NKX2-3, NME1, NRG1, OGA, PARD6B, PDE6B, PDK1, PITX2, PLAU, PRKAR1B, PRKCB, PRKCD, PRKCE, PTEN, RAC1, RELA, RHOA, RORA, RPL11, RPTOR, S100A4, SFN, SFRP1, SFRP2, SGK1, SIGIRR, SIM2, SMARCA4, SNAI1, SOCS3, SOX17, SOX5, SRC, SUZ12, TBX5, TBXT, TFAP2A, THBS1, TIMP2, TNF, TNFRSF10B, TOPBP1, TP53, TP73, TSC2, TSLP, VCAN, VEGFC, WSB1, XRCC6
Column: oncotarget-08-12820-s006.xlsx-Intersection_networks_genes-intersection_ade_crc
Caption: and in particular a set of hubs common to the N1xADE and N1xCRC networks (**Supplementary File 5**)

Paper: PMC5355058 (part 2 of 3)
